Paper: PMC8254264
Gene lists read by software from the paper's tables and supplementary files (Rummagene). Names were converted to human gene symbols, whatever the organism studied; row order is not kept.

Column: 12920_2021_Article_1026.nxml--Affected_gene
Caption: from 9 unrelated families were diagnosed with 7 unique genetic renal diseases associated with **1**  Clinical features and genetic alterations of the patientsUMODAPRTMAFIFT140PAX2CYP24A1TRPM6
Genes (7): APRT, CYP24A1, IFT140, MAF, PAX2, TRPM6, UMOD
